Gene lists read by software from the paper's tables and supplementary files (Rummagene). Names were converted to human gene symbols, whatever the organism studied; row order is not kept.

Genes (133): ACHE, ADORA3, ADRA2B, AGXT, AKR1C3, ALDH1A2, ALDH1A3, ALK, ALOX5AP, AMY2A, APOD, APP, AR, ARG2, AVPR1A, AVPR2, BACE1, BACE2, BCHE, BRS3, C5AR1, CAT, CCR1, CDC25A, CHRM1, CHRM3, CHRM4, CHRM5, CNR1, CNR2, CPT1A, CSF1R, CYP19A1, CYP1A1, CYP2C9, CYP3A4, DHRS3, DHRS4, DRD2, EGFR, ELN, EPHX2, ESR1, ESR2, F2R, FGF18, G6PD, GAA, GABBR1, GBA1, GCGR, GCK, GJC1, GLUL, GNAI1, GNMT, GRM2, GSK3B, HSD11B1, HSD11B2, HTR2B, IGF1R, IL10, JAK2, JAK3, JUND, KCNA3, KCNA5, KCNH2, KDR, KIT, LEP, LILRA1, LIPE, LRAT, LTB4R, MAP3K7, MAPK1, MAPK14, MDM2, METAP2, MGLL, NPY2R, NR1H2, NR1H3, OPRK1, OPRM1, OXTR, PDE10A, PDE2A, PER2, PLA2G7, PRKCB, PRKCD, PRKCE, PRKCG, PRKCH, PRKCQ, PSEN2, PSORS1C2, PTGDS, PTGS2, PTPN1, PYGL, RARA, RARB, RARG, RBP4, RDH11, RDH12, RDH13, RDH14, RDH5, RDH8, RETSAT, RORA, RORC, RPS6KA5, RXRA, RXRB, RXRG, SERPINA6, SIGMAR1, SLC6A3, SLC6A9, SRC, TACR1, TBXAS1, TGM1, THRA, TMPRSS13, TNF, TRPA1
Column: aging-16-205749-s001.xlsx-Sheet1-Unnamed_4

Genes (107): ABCB1, ABCG2, ACE, ACLY, ADA, ADRA1D, ADRA2B, ADRB2, AHR, AKR1B1, AKR1B10, AKR1C3, AKR1C4, ALOX15, ALOX5, ALPL, AMPD3, APP, BACE1, CA1, CA12, CA13, CA14, CA2, CA3, CA4, CA5A, CA5B, CA6, CA7, CA9, CAMKK2, CDK4, CPA1, CTNNB1, CTRB1, CYP1A1, CYP1A2, CYP1B1, DAO, DTYMK, DYRK1B, ECE1, EDNRA, EGFR, ESR2, F2, F3, FBP1, FTO, FYN, GLO1, GSK3B, HSD11B1, HSP90AB1, IGFBP3, KDM2A, KDM3A, KDM4A, KDM4C, KDM4E, KDM6B, KMO, LCK, LTA4H, MAOA, MAOB, MAPK8, MAPT, MET, MIF, MME, MMP1, MMP2, MMP9, NFE2L2, NGFR, NOS2, NOS3, NOX4, NQO2, OGA, PARP1, PLAU, PRKACA, PRKCE, PTGDR2, PTGS1, PTGS2, PTPN1, PTPN2, PYGL, PYGM, RELA, REN, SLC13A5, SLC16A1, SLC6A2, SLC6A3, STAT3, TLR4, TLR9, TOP2A, TPMT, TTR, TUBB1, TUBB3
Column: aging-16-205749-s002.xlsx-Sheet1-Unnamed_4

Genes (390): ABCC5, ABI3BP, ACACA, ACTG1, ACYP1, ADAMTS7, ADAT2, AFG2A, AGER, AKAP1, AKAP10, AKAP12, ALB, ALG1, ALPL, ALPP, AP1G1, AQP3, AQP5, ARAP2, ARHGEF7, ARL15, ARSA, ASB1, ASCL5, ATG5, ATP11B, ATXN1L, B9D1, BGLAP, BHLHE22, BMP6, BNC2, BRD1, BSG, C11orf58, C1QTNF4, C2, CACNA1S, CASR, CAT, CAV1, CBX2, CBX4, CBX8, CCDC138, CCN1, CCN2, CCNL1, CD36, CDC42EP3, CDKN1A, CDKN2A, CELF1, CEP112, CEP20, CERS6, CFTR, CHCHD6, CHKB, CHRNA3, CHRNA5, CHST13, CLCN5, CLEC18C, CLIC5, CNTLN, COL1A1, COL1A2, COL3A1, CRABP1, CRABP2, CRELD2, CSF2, CSPG4, CYP1B1, CYP24A1, CYP27A1, CYP27B1, CYP2R1, CYP3A4, DCN, DEF8, DHX38, DIAPH2, DLST, DMP1, DNMT1, DOCK8, DOHH, DSPP, DTHD1, DXO, EDA, EDAR, EDC3, EDEM1, EFEMP1, EGFR, EGR1, EIF2AK2, EIF2B2, ELANE, ELK4, ELN, EMX2, EN1, ENOX2, ENPP1, EPHA4, EPN2, ERRFI1, ESR2, FABP5, FADS1, FADS2, FAH, FAM219B, FANCA, FARSB, FBLN2, FBN1, FBXO40, FGF10, FGF2, FGF23, FLACC1, FLG, FMN1, FOS, FOXL2, FOXL2NB, FRS3, FRYL, FUCA2, FZR1, GC, GCC2, GLB1, GLCCI1, GLYR1, GNA15, GPER1, GSDMC, HAS2, HDAC4, HGF, HLA-A, HLA-C, HMG20B, HMGA2, HPR, HSD11B1, HUS1B, HYAL2, HYAL3, HYKK, ID2, IGF1, IGFN1, IL1A, IL1B, IL6, INAVA, IRF4, ISLR, IST1, ITGB1, IVL, JAZF1, JUN, KANK1, KCND2, KIDINS220, KITLG, KL, KLHL24, KLHL6, KRT16, KRT17, LAD1, LCORL, LEKR1, LHX1, LHX8, LIMK1, LMNA, LMNB1, LORICRIN, LOX, LOXL1, MAP3K1, MAPK1, MAPK10, MAPK7, MARCO, MARVELD3, MBOAT2, MC1R, MCF2L2, MEMO1, MEPE, MFAP2, MFAP4, MFHAS1, MFSD12, MGRN1, MICB, MKLN1, MLH3, MLLT3, MMAA, MMADHC, MME, MMP1, MMP12, MMP13, MMP2, MMP3, MMP7, MMP9, MORF4L1, MROH9, MRPS22, MSRA, MSRB1, MTX2, MYH11, NAT2, NCAPH2, NCR3LG1, NDE1, NDFIP2, NDUFS3, NFE2L2, NFIC, NOSIP, NR1H3, NUCB2, NUDT6, OCA2, OCRL, OR6B2, OTX2, P4HA2, PAX3, PAX6, PCMTD1, PCNA, PDLIM4, PDYN, PEX3, PGC, PGF, PHEX, PHLPP2, PI3, PIAS4, PIK3C2A, PKD1L3, PKP1, PLOD1, PLXNA1, PLXNB2, POLQ, POSTN, PPARG, PPARGC1A, PPARGC1B, PPIA, PRAG1, PRDM1, PREP, PRKD1, PRLR, PROX2, PRR23C, PRRG2, PRRX1, PSD3, PSMA4, PTEN, PTGS2, PTH, PTPRJ, PXDNL, PYCR1, QPCT, RAB11FIP2, RAB29, RAD52, RALY, RANBP2, RAPSN, RARA, RASGRF1, RAX, RBM43, REC114, REEP3, RHOA, RND3, RNF112, RNLS, ROGDI, RPA3, RPS6KL1, RUNX2, S100A8, S1PR4, SAAL1, SBF2, SEC14L5, SEM1, SEMA4D, SEPTIN12, SERPINF1, SHC4, SIRT6, SLC22A4, SLC22A5, SLC24A2, SLC34A1, SLC34A3, SLC36A2, SLC36A3, SLC39A8, SLC45A1, SLC45A2, SLC60A1, SMAD2, SMAD3, SMAD4, SMAD7, SMIM22, SMIM24, SNX3, SOD1, SOX2, SPIRE2, SPP1, SPRY1, SPRY2, SRD5A2, SRFBP1, SRPK2, STOML1, STXBP5L, SUPT3H, SYNE2, TAX1BP1, TCF25, TEKTIP1, TERT, TGFB1, TGFBR2, TIGIT, TIMP1, TIPARP, TMEM45A, TNC, TNNT2, TP53, TP63, TRPC7, TRPS1, TRPV1, TTLL5, TUBA1B, TWIST2, UBN1, UMAD1, USP49, VCAN, VDR, VIM, VSX2, WASHC1, WNT10A, XK, YEATS2, ZBTB12, ZBTB20, ZC2HC1C, ZHX3, ZNF23, ZNF518B, ZNF821, ZNG1A, ZXDC
Column: aging-16-205749-s003.xlsx-Sheet1-Unnamed_4

Genes (246): ABHD3, ACKR3, ACP6, ADA, ADAMTS1, ADIRF, ADM, ADRB2, AKAP12, ALDH1A3, ANGPTL4, ANXA11, APOBEC3B, AQP3, ARG2, ARHGAP8, ARHGEF28, ATP1B1, ATP8B1, BDH1, BHLHE40, BIK, BMP1, C1RL, C3, CA12, CA2, CALML3, CAMK2N1, CBR3, CCBE1, CD320, CD55, CELSR2, CHST11, CLDN1, CLDN7, CLU, CMPK2, CMTM7, CNFN, COA7, CORO6, CPA4, CRABP2, CREBRF, CREG1, CST6, CTSD, CTSO, CXCL14, CXXC5, CYP27C1, CYSRT1, DLK2, DRAM1, DTX4, DUSP10, DUSP5, EDN1, EFHD2, EFNA1, EHBP1L1, EMP1, EMP3, EREG, ETS2, FAM216A, FAM3C, FAM89B, FAP, FAT2, FBN2, FBXO32, FGFR3, FGGY, FHL2, FHOD3, FJX1, FOXC1, FYB1, GABARAPL1, GATA6, GJB6, GPNMB, GPR137B, GPRC5A, GPX4, GSE1, HBEGF, HCAR2, HMGA1, HSD17B8, HYLS1, ICAM1, ID1, IFIT3, IGFBP6, IGFL1, IGFL2, IL1B, IRS1, ISG20, ITGB6, IVL, KCNN4, KDM3A, KIF6, KLF10, KLF7, KRT13, KRT15, KRT6B, KRT80, KRTDAP, LCN2, LETM2, LPAR6, LRP8, LTB, LTBP3, LYAR, LYNX1, LZTS2, MAF, MARCKS, MCM10, MDK, MFAP5, MIMS2, MMP9, MN1, MORN2, MROH6, MRTO4, MTHFR, MTSS1, MVP, MYBL1, MYO1E, NAB2, NET1, NIBAN1, NINJ1, NMU, NRG1, NRIP1, NTM, NUAK1, ODC1, OLFML2A, OLR1, OPN3, P2RY2, PAG1, PARP14, PARP9, PDGFC, PI3, PID1, PLAT, PLEKHA4, PLXNA2, PMEPA1, POLD4, POPDC3, PPAN, PROSER2, PRXL2A, PTAFR, PTGS1, PTGS2, PTHLH, PTPRZ1, PXDC1, PYCR1, R3HCC1, REL, REP15, RFFL, RHCG, RNASE4, RSAD2, RSPH3, S100A3, SAA1, SACK1F, SAMD9, SAMD9L, SBSN, SCG5, SDK2, SEMA3B, SERPINB13, SERPINE1, SERPINE2, SH2D5, SH3KBP1, SIK1, SKP2, SLC2A12, SLC38A6, SLC43A3, SLC67A1, SLC7A5, SLFN5, SLPI, SMIM14, SMIM29, SOX9, SPOCD1, SPRR1A, SPRR1B, SPRR2A, SPRR2B, SPRR2D, SPRR2E, SRM, SRPX2, ST6GALNAC2, STAMBPL1, STC2, TAGLN, TEAD4, TECPR1, TENT5A, TFPI2, TGFBI, THBS1, TMC4, TMCC3, TMEM79, TMSB15B, TNF, TNFAIP2, TNFSF10, TPM1, TREM2, TRIM22, TRIOBP, UBA7, VAV3, VIM, VPS9D1, WNT10A, YPEL3
Column: aging-16-205749-s005.xlsx-Sheet1-Supplementary_Table_5_252_DEGs_in_skin_aging_of_GSE155789_dataset; aging-16-205749-s005.xlsx-Sheet1-Unnamed_2

Genes (2035): AAR2, AASS, ABCA1, ABCA13, ABCC10, ABHD12B, ABHD15, ABHD3, ABHD4, ABT1, ACAP1, ACLY, ACP3, ACP4, ACSL3, ACSL4, ACSL5, ACSM3, ACSS2, ACTA1, ACTB, ACTR3C, ADA, ADA2, ADAM19, ADAMTS14, ADAMTS15, ADAMTS2, ADAMTS9, ADAMTSL5, ADAT3, ADD3, ADGRF1, ADGRF4, ADH7, ADM2, ADPRM, ADPRS, ADSL, AEN, AFG1L, AFTPH, AGO1, AGR2, AHNAK2, AIMP2, AJUBA, AK6, AK9, AKAP13, AKAP7, ALDH1A1, ALDH1B1, ALDH8A1, ALDOC, ALKBH2, ALKBH4, ALOX12B, ALOX15B, ALOX5, ALOX5AP, AMBRA1, AMH, AMIGO2, ANAPC10, ANGPT2, ANKDD1B, ANKHD1, ANKK1, ANKRD36C, ANKRD52, ANKRD53, ANO5, ANXA10, ANXA2R, ANXA9, AOAH, AOC1, AOC3, AOX1, AP5B1, AP5S1, APCDD1L, APLN, APOBEC3A, APOBEC3B, APOBEC3G, APOLD1, APPL1, AQP6, ARC, AREG, ARFGAP3, ARFGEF2, ARG2, ARHGAP12, ARHGAP18, ARHGAP24, ARHGAP25, ARHGAP26, ARHGAP28, ARHGAP29, ARHGAP5, ARHGEF3, ARHGEF37, ARHGEF9, ARID4A, ARID4B, ARK2N, ARL17B, ARL4D, ARL5B, ARL8A, ARMC5, ARNT2, ARPIN, ARSD, ARSK, ASPG, ASPRV1, ATAD3B, ATAD5, ATF2, ATF5, ATOSA, ATOSB, ATP13A5, ATP5ME, ATP6V1B1, ATP8A2, ATP8B1, ATPSCKMT, ATXN10, AUH, AVIL, B3GALT6, B3GNT2, B3GNT4, B3GNT7, B4GALT4, BAG5, BAHCC1, BAIAP2L2, BCDIN3D, BCL2A1, BCL2L14, BEND7, BET1, BGN, BHLHE40, BHLHE41, BICRAL, BIRC3, BLCAP, BLNK, BLTP2, BLTP3B, BMAL1, BMP3, BNIP1, BNIP3, BORA, BORCS8, BPIFB1, BRME1, BSN, BTBD16, BTBD19, BTG3, BTN2A1, BYSL, C10orf105, C10orf67, C11orf68, C11orf91, C11orf96, C12orf76, C14orf119, C14orf132, C15orf62, C17orf67, C19orf25, C19orf47, C1GALT1, C1QTNF1, C1QTNF12, C1orf116, C1orf162, C1orf174, C1orf210, C1orf216, C1orf53, C1orf74, C20orf204, C22orf15, C22orf23, C2CD4C, C2orf15, C2orf42, C3, C6orf136, C8orf58, C9orf40, C9orf85, CA12, CA3, CA7, CA9, CACNA1A, CACNG6, CACNG8, CAD, CADPS2, CALB1, CALB2, CALHM3, CALML5, CAMK1G, CAMK2A, CAMK2B, CAMK2G, CAMK4, CAMLG, CAPN14, CARD9, CASP14, CASP9, CASTOR1, CAVIN2, CAVIN3, CBX5, CBX6, CCDC116, CCDC121, CCDC186, CCDC28A, CCDC3, CCDC33, CCDC61, CCDC71, CCDC78, CCDC80, CCDC83, CCL20, CCL26, CCL4L2, CCN1, CCN3, CCNG1, CCNG2, CCNK, CCNO, CCSER2, CD46, CD5, CD70, CD86, CDC25B, CDC42EP5, CDH16, CDH5, CDH8, CDHR4, CDK17, CDK19, CDK5RAP3, CDK7, CDKN1C, CDKN2D, CDR2, CDS1, CDYL, CEACAM5, CEACAM6, CEACAM7, CECR2, CELF4, CEND1, CENPB, CENPC, CENPW, CEP170, CEP44, CEP70, CERK, CES4A, CFAP157, CFAP44, CFAP45, CFH, CFI, CGB7, CH25H, CHAC1, CHAC2, CHD9, CHMP6, CHN1, CHRNA10, CHRNE, CHST11, CHST7, CHTF8, CIMAP1C, CIRSR, CKB, CKLF, CKMT1A, CLBA1, CLCA4, CLCN1, CLCN6, CLDN12, CLDN17, CLDN6, CLDND2, CLEC2B, CLINT1, CLK2, CLK4, CLMN, CLN6, CLP1, CLSPN, CLTCL1, CLTRN, CMTM6, CMTM8, CNGB1, CNIH2, CNNM1, CNNM2, CNNM4, CNOT4, CNTN4, CNTNAP3C, COA4, COG8, COL20A1, COL2A1, COL4A4, COL5A3, COL7A1, CPA4, CPEB3, CPLANE2, CPNE5, CPSF6, CRACDL, CRCT1, CREB5, CREBRF, CREG2, CRISPLD2, CRTC2, CRY1, CRYBB3, CRYGS, CSF1, CSF3, CSGALNACT2, CSKMT, CSNK1G3, CSPG4, CSRNP1, CSTF2T, CTC1, CTDSP1, CTSS, CTSV, CTSW, CTTNBP2NL, CXADR, CXCL1, CXCL14, CXCR2, CXXC5, CXorf49, CYB561D1, CYB561D2, CYB5R2, CYBC1, CYP11A1, CYP1A1, CYP24A1, CYP26A1, CYP2D6, CYP2S1, CYP4B1, CYP51A1, CYREN, CYRIA, DAPK1, DAPK2, DAPL1, DAPP1, DBF4, DBNL, DBP, DCAKD, DDIT4, DDIT4L, DDTL, DDX17, DDX28, DDX56, DEFB1, DEFB4A, DENND1B, DENND1C, DENND4C, DGCR8, DHCR7, DHDH, DHODH, DHPS, DHRS1, DHRS3, DHRS9, DHX34, DISP2, DKC1, DKK1, DLC1, DLG2, DLL4, DLX5, DMBX1, DMD, DNAJB1, DNAJB9, DNAJC14, DNAJC30, DNASE1, DNASE1L2, DNMBP, DOCK4, DOCK8, DOK3, DOLK, DPEP2NB, DPH2, DQX1, DRC2, DRP2, DSC2, DSE, DSG1, DSG4, DSP, DTX2, DUSP1, DUSP16, DUSP4, DUSP6, DUSP7, DYNLT4, DYRK2, E2F5, EBF1, ECHDC3, ECM1, EDA, EDAR, EDN1, EDNRA, EEA1, EEF1AKMT4, EEF2KMT, EFCAB14, EFNB2, EGFL6, EGR2, EGR3, EID2, EID3, EIF1B, EIF2A, EIF2AK3, EIF3C, EIF4A2, EIF5, EIF5AL1, ELAC1, ELAPOR2, ELAVL2, ELAVL3, ELF1, ELF3, ELFN2, ELK3, ELMOD1, ELOVL4, ELOVL5, EMC2, EMG1, EMP1, EMSY, ENC1, ENTPD8, ENTREP1, EPB41, EPC1, EPPK1, EPS8, ERBIN, ERCC6, ERFL, ERG28, ERO1B, ERVK3-1, ERVMER34-1, ESCO1, ESM1, ESR2, ESRRG, ESX1, ETV7, EXO5, EXOC3L4, EXOC8, EXOSC2, EXOSC4, EXOSC6, EYA2, F3, FADD, FAM107B, FAM110C, FAM111B, FAM117A, FAM131B, FAM133B, FAM13B, FAM168B, FAM171B, FAM209B, FAM221A, FAM25C, FAM25G, FAM3C, FAM89B, FAM8A1, FARP1, FARSA, FASN, FAT1, FAXDC2, FBLL1, FBN2, FBXL18, FBXL5, FBXO32, FBXO41, FCHSD2, FDFT1, FDXACB1, FEM1A, FEN1, FERMT2, FFAR2, FGD3, FGD4, FGD6, FGF17, FGF19, FIGN, FIZ1, FJX1, FLG, FLI1, FLRT2, FLRT3, FLVCR2, FMC1, FMNL3, FMO1, FMO2, FMO3, FMO4, FNDC3A, FOLR3, FOSL1, FOXA2, FOXD4L1, FOXE1, FOXF1, FOXJ1, FOXK2, FOXN1, FOXN2, FOXRED2, FRK, FRMD3, FRMD4B, FRMD8, FSCN2, FST, FSTL3, FSTL4, FTCD, FTSJ3, FUS, FUT2, FUT3, FUT8, FXYD3, FXYD7, FYB1, FZD10, FZD2, GABARAP, GABARAPL1, GABRB2, GABRP, GAD1, GADD45G, GALM, GALNT12, GALNT3, GALR2, GAREM1, GAS2L2, GAST, GATA3, GATAD1, GATD1, GBP2, GBP3, GBP4, GCH1, GCLM, GCNT1, GCNT3, GCOM1, GDF15, GDPD2, GEM, GEMIN4, GEMIN7, GEN1, GGT6, GHDC, GIGYF1, GINS1, GJA1, GJA4, GJB2, GJB3, GJB4, GJB5, GJB6, GKAP1, GLIS2, GLUL, GNA13, GNAL, GOLGA8A, GOLGA8G, GOLPH3L, GPATCH4, GPBP1, GPCPD1, GPER1, GPR137B, GPR141, GPR15LG, GPR37, GPR50, GPR84, GPRASP1, GPRASP2, GPRC5B, GPRC5C, GPRIN2, GPRIN3, GPT, GPX3, GPX8, GRAMD1C, GRAMD2B, GRB14, GRB7, GREP1, GRIK1, GRIN3B, GRK4, GSDMC, GTPBP2, GTPBP8, GUCA1B, GULP1, GXYLT1, GXYLT2, GZMB, GZMH, H1-0, H1-10, H2AC25, H2BC5, HABP4, HAND1, HAPLN3, HAS3, HBP1, HCAR2, HCAR3, HCFC1, HCN3, HDAC9, HDGFL3, HDIP1, HECA, HECW2, HERC2, HEY1, HEY2, HHEX, HIF1AN, HINT2, HMCN1, HMCN2, HMGB2, HMGCR, HMGCS1, HMMR, HMOX1, HMSD, HNF4G, HNRNPAB, HNRNPDL, HNRNPM, HNRNPUL2, HOXA10, HOXA4, HOXA5, HOXA9, HOXB1, HOXC10, HOXC13, HOXD9, HPS3, HPS6, HRK, HRNR, HSD11B1, HSD17B11, HSD17B12, HSD17B7, HSF2, HSP90AA1, HSPA12B, HSPA1L, HSPA6, HSPA8, HSPB3, HSPH1, HTRA1, HYAL1, ICA1, ICAM1, ID3, IDH1, IDI1, IDO1, IDS, IER5L, IFNE, IFNGR2, IFNK, IFNL1, IFRD2, IFT70A, IFT70B, IGF2BP3, IGFBP2, IGFL1, IGSF11, IGSF9B, IKZF2, IL13RA2, IL15, IL16, IL17C, IL20, IL23A, IL36G, IL36RN, IL38, IL6, IL7, ILDR1, INHBA, INKA1, INPP1, INPP4B, INSIG1, INTS1, INTS5, IPMK, IQANK1, IQCB1, IQCC, IRAG1, IRAG2, IRAK2, IRF1, IRGQ, IRS1, IRX1, IRX4, ISG20, ISLR, ISLR2, ITCH, ITGA2, ITGA4, ITGA6, ITPRIP, IVL, JADE3, JAZF1, JCAD, JDP2, JMJD1C, JMJD4, JMY, JRK, KATNBL1, KCND3, KCNJ14, KCNK5, KCNMA1, KCNS3, KCP, KCTD11, KCTD15, KCTD17, KDM6A, KHDC4, KIAA1614, KIAA1755, KIAA1958, KIAA2012, KIRREL1, KIZ, KLF12, KLF15, KLF3, KLF9, KLHDC7A, KLHDC7B, KLHL2, KLHL24, KLHL6, KLK13, KLK14, KLK4, KLK6, KLRG2, KPTN, KRT1, KRT14, KRT16, KRT17, KRT3, KRT36, KRT5, KRT6A, KRT6B, KRT6C, KRT76, KRT77, KRT80, KRT81, KRT9, KRTAP1-5, KRTAP13-2, KRTAP3-1, KRTAP3-2, KRTAP4-6, KRTDAP, KTI12, KYAT1, KYNU, L1CAM, LACTB, LAMA1, LAMA4, LASP1NB, LBR, LCA5, LCE1C, LCE1F, LCE3A, LCE3D, LCE3E, LCMT2, LCN2, LCOR, LCORL, LCP1, LDAF1, LDHA, LEKR1, LETMD1, LGALS7, LGALS7B, LGALS9, LGALS9B, LGALS9C, LGI4, LGR4, LHB, LHFPL2, LHFPL6, LHX2, LHX6, LHX9, LIFR, LIMA1, LIMK1, LIN7B, LIPA, LIPE, LIPG, LIPH, LMBRD1, LMO1, LMO2, LMO3, LMTK3, LNX1, LNX2, LOC101059915, LOC102724428, LOC728743, LOXL2, LPAR3, LPCAT4, LPIN1, LPXN, LRAT, LRATD1, LRG1, LRIG2, LRP11, LRRC4, LRRC4C, LSMEM1, LTB, LTBP3, LTBR, LTV1, LY6G5B, LY6G6C, LYN, LYNX1, LYNX1-SLURP2, LYPD1, LYPD3, LYSMD2, LYSMD3, LYSMD4, MAB21L4, MAD2L1BP, MAFB, MAFF, MAGI3, MAK16, MAMDC2, MAOB, MAP1A, MAP3K13, MAP3K14, MAP3K5, MAP3K6, MAP3K8, MAPK15, MAPK6, MARCHF2, MARCHF3, MARCHF5, MARCO, MASP2, MAT2A, MATR3, MAVS, MB21D2, MBIP, MCEE, MCM3AP, MDFI, MDK, ME1, MED12L, MED18, MED26, MED7, MED9, MEGF8, MEIS3, MEPCE, MET, METTL1, MEX3B, MEX3C, MFAP3L, MFAP4, MFAP5, MFNG, MFSD8, MGAT4A, MIA2, MICA, MICALL1, MICB, MID1IP1, MID2, MIDN, MIER1, MILR1, MINDY2, MINPP1, MLC1, MLLT3, MMD, MMP1, MMP10, MMP12, MMP13, MMP24, MMP25, MMP3, MMP9, MN1, MND1, MNMIP1, MOB3A, MOCS3, MON1A, MPC2, MPIG6B, MPZL2, MRFAP1L1, MRGPRF, MRGPRX3, MRM2, MRM3, MRPL53, MRPL57, MRPS17, MRPS24, MRTO4, MSC, MSMO1, MST1, MST1R, MSTO1, MSX1, MTARC1, MTARC2, MTERF4, MTF2, MTHFSD, MTM1, MTUS1, MUC1, MUC16, MUC20, MUC5B, MVD, MVK, MXI1, MXRA5, MXRA8, MYB, MYC, MYD88, MYL7, MYO1G, MYOM2, MZT1, N4BP2L1, NABP1, NACAD, NAMPT, NAPSA, NAT1, NAV2, NBEAL1, NBPF20, NCBP2L, NCDN, NCEH1, NCF2, NCK1, NCOA2, NCOA5, NCOA7, NDUFA13, NDUFB1, NECTIN2, NECTIN3, NEDD4L, NEK5, NEO1, NEU3, NEURL3, NEUROD2, NFIL3, NGF, NGFR, NHLRC1, NIBAN1, NID2, NINL, NIP7, NIPAL4, NKX1-2, NKX2-8, NLRP10, NLRP7, NNAT, NOL4L, NOL6, NOL9, NOLC1, NOP16, NOP9, NOS1, NOS1AP, NOVA1, NPC1, NPFFR1, NPIPA6, NPNT, NPR2, NPW, NPY4R, NPY4R2, NR1D1, NR1D2, NR4A1, NR4A3, NR5A2, NRCAM, NRDE2, NRG2, NRG4, NRP1, NRP2, NT5DC2, NT5DC4, NTAQ1, NTN4, NTNG2, NUDT12, NUDT17, NUDT19, NUTM2G, NXNL2, OAS1, OAT, OBSCN, OCLN, ODC1, OLFM1, OLFM2, OLFML2A, OLFML3, ONECUT3, OPA3, OR10S1, ORAI3, ORMDL2, OSBPL7, OSBPL9, OSGIN2, OSMR, OSR2, OTOP3, OTUD7A, OVOL2, OXR1, P2RY11, P2RY6, P3H4, PABIR1, PADI1, PADI3, PAGE2B, PAGR1, PAK1IP1, PAPPA, PARP16, PARS2, PAX8, PBDC1, PBX3, PCCA, PCDH7, PCDH9, PCDHGC5, PCOLCE, PCSK1, PCSK9, PCYT1B, PDE5A, PDGFA, PDGFD, PDIA5, PDK4, PDLIM1, PELI1, PELI2, PER1, PER3, PES1, PEX12, PEX13, PFAS, PFDN4, PGBD5, PGBDF, PGLYRP2, PGLYRP3, PGM2L1, PHACTR2, PHF13, PHF21A, PHF3, PHLDA3, PHLPP1, PI3, PI4K2A, PIGR, PIGW, PIH1D2, PIK3C2B, PIK3IP1, PIK3R3, PIM1, PINLYP, PIR, PITPNM3, PKD1L2, PKDREJ, PKN2, PKP2, PLA2G10, PLA2G2A, PLA2G4D, PLA2G4E, PLA2G4F, PLA2G5, PLAG1, PLAGL2, PLAT, PLCB2, PLCD4, PLCH2, PLCL1, PLCXD1, PLD4, PLEC, PLEKHA3, PLEKHA6, PLEKHF1, PLEKHH2, PLIN1, PLIN4, PLIN5, PLLP, PLPP1, PLPP3, PLXNB3, PNO1, PNPLA3, PNRC1, POC1B, PODNL1, PODXL2, POFUT3, POLK, POLR1A, POLR1C, POLR1D, POLR1G, POLR2A, POLR2L, POLR3H, POLR3K, POMGNT2, POMK, POP1, POU2AF1, POU2AF3, POU3F1, PPAN, PPARGC1A, PPFIA3, PPFIA4, PPIF, PPIL6, PPM1H, PPP1CC, PPP1R10, PPP1R18, PPP1R27, PPP3CC, PPRC1, PPTC7, PRC1, PRDM1, PRDM10, PRELID2, PRKCE, PRKCG, PRKCH, PRMT2IP, PRMT6, PRMT8, PROB1, PRODH, PROSER2, PROSER3, PROX1, PRPH, PRPH2, PRR22, PRR9, PRRT1, PRSS22, PRSS8, PRUNE2, PRXL2A, PSAPL1, PSD3, PSG1, PSG6, PSG7, PSKH1, PSMB10, PSPN, PSRC1, PSTPIP1, PSTPIP2, PTCD1, PTEN, PTGER1, PTGER4, PTGES, PTGS1, PTGS2, PTHLH, PTK2, PTK2B, PTN, PTP4A1, PTP4A2, PTPN12, PTPN22, PTPRD, PTPRE, PTPRK, PTPRR, PTPRZ1, PTRH2, PWWP3A, PWWP3B, PXK, PXMP4, PXYLP1, PYCR3, PYGB, PYGM, PYY, RAB12, RAB26, RAB30, RAB33B, RAB36, RAB3A, RAB3D, RAB44, RAB7B, RAB8B, RAB9A, RABGGTB, RAD51AP2, RAET1L, RAN, RANBP9, RAPGEF5, RAPH1, RAPSN, RARB, RASSF10, RASSF2, RASSF3, RASSF5, RBBP8NL, RBKS, RBM15, RBM15B, RBM45, RBM47, RBMS3, RBPMS, RCAN1, RCOR3, RDH12, RDH13, RDH16, REEP1, REM2, REPS2, REV1, RFFL, RFXAP, RGCC, RGS16, RGS17, RGS3, RHBDL1, RHCG, RHOV, RHPN2, RIBC2, RICTOR, RILPL2, RIMS3, RIOK3, RIPK1, RIPK2, RIPK3, RMC1, RNF103-CHMP3, RNF13, RNF138, RNF139, RNF144B, RNF149, RNF151, RNF169, RNF19B, RNF2, RNF224, RNF227, RNF32, RNF38, RNF39, RORA, RORB, RP2, RPE65, RPL17, RPL7L1, RPP14, RPP38, RPS10, RPTN, RPUSD2, RRP9, RSF1, RSPRY1, RSRC1, RTKN, RTKN2, RTL10, RTL6, RTN4R, RTN4RL2, RTP4, RUMY1, RUMY2, RUMY3, RUMY4, RUNX2, RYBP, S100A3, S1PR4, S1PR5, SAA2, SAA2-SAA4, SAA4, SALL4, SAMD12, SAMD8, SAMTOR, SARNP, SARS2, SASH1, SAT1, SAT2, SAXO3, SBF1, SBF2, SBSN, SC5D, SCAPER, SCARA5, SCD5, SCEL, SCGB1A1, SCML1, SCN9A, SCNN1A, SCNN1G, SCUBE1, SDCBP, SDR42E1, SEC24A, SEC24B, SEC24D, SELENOP, SELPLG, SEMA3A, SENP7, SENP8, SERF1B, SERPINB1, SERPINB10, SERPINF1, SERTAD1, SERTAD3, SESN1, SETD7, SETDB2, SETMAR, SF3B4, SFN, SFT2D2, SFTPD, SFXN2, SGK2, SGO1, SGTB, SH2B2, SH2B3, SH2D3A, SH2D5, SH3BP5L, SH3RF1, SH3TC2, SHB, SHC4, SHOC1, SIDT1, SINHCAF, SIPA1, SIPA1L1, SIPA1L2, SIRPB2, SIX2, SKAP2, SLAIN1, SLAMF9, SLC11A1, SLC11A2, SLC12A6, SLC13A4, SLC15A3, SLC16A1, SLC16A13, SLC16A14, SLC16A7, SLC1A2, SLC20A1, SLC22A17, SLC22A5, SLC25A28, SLC25A30, SLC25A36, SLC25A40, SLC25A45, SLC26A9, SLC27A4, SLC2A12, SLC2A3, SLC2A4, SLC30A3, SLC35A5, SLC35B3, SLC35B4, SLC35D1, SLC35D2, SLC35E1, SLC35G3, SLC37A2, SLC38A2, SLC38A4, SLC38A7, SLC39A10, SLC39A2, SLC41A2, SLC52A1, SLC5A5, SLC67A2, SLC6A20, SLC71A1, SLC9A2, SLC9A3, SLC9A9, SLIT1, SLMAP, SLPI, SLURP2, SMAD3, SMAD6, SMAP1, SMCO4, SMIM28, SMIM3, SMNDC1, SMPD3, SNAI3, SNAPC1, SNAPC2, SNAPC3, SNORC, SNRNP35, SNRNP48, SNTG1, SNX16, SOBP, SORBS1, SOX4, SOX7, SP140L, SP5, SPATA13, SPATA2, SPATS2L, SPDYE1, SPDYE6, SPEF1, SPICE1, SPINDOC, SPINK6, SPINT1, SPNS2, SPOCD1, SPON1, SPON2, SPOPL, SPRN, SPRR1B, SPRR2A, SPRR2B, SPRR2D, SPRR2E, SPRR2F, SPRR4, SPRR5, SPRY2, SPRY4, SPRYD4, SPTBN2, SPTBN5, SQLE, SQSTM1, SREBF1, SRGAP2, SRGAP2B, SRGAP2C, SRI, SRM, SRMS, SRPX2, SRRD, SRSF1, SSC4D, SSPN, STARD3NL, STARD4, STARD7, STC2, STEAP4, STK17B, STK3, STK39, STRA6, STX1A, SUCO, SULF1, SUN3, SURF6, SUSD2, SUSD6, SUV39H1, SWAP70, SYDE2, SYF2, SYN1, SYNE1, SYNJ1, SYNRG, SYT1, SYT5, SYTL2, SZT2, TAF11L11, TAF1A, TAF1D, TAGLN, TANC1, TANGO2, TANK, TASP1, TBC1D1, TBC1D10A, TBC1D15, TBC1D16, TBC1D23, TBC1D8, TBC1D9, TBPL1, TC2N, TCAF2, TCEAL9, TCF23, TCP11L2, TCTA, TEC, TEF, TEKT3, TEKTIP1, TENT5B, TERF2IP, TESK2, TEX22, TFAP2B, TFAP2D, TFCP2L1, TFPI2, TGFB2, TGM1, TGM2, TGM5, TH, THAP7, THBS1, THEM5, THEMIS2, THSD7A, THTPA, THUMPD2, TIGD6, TIMM8B, TINAGL1, TIPARP, TIRAP, TJP3, TLCD2, TLCD3A, TLE4, TLK2, TLN2, TLNRD1, TLR3, TLR6, TMBIM1, TMC5, TMCC1, TMED6, TMEM115, TMEM135, TMEM150A, TMEM156, TMEM161B, TMEM167B, TMEM171, TMEM176A, TMEM176B, TMEM177, TMEM182, TMEM185A, TMEM185B, TMEM186, TMEM200A, TMEM203, TMEM240, TMEM243, TMEM263, TMEM269, TMEM39A, TMEM40, TMEM41B, TMEM52, TMEM52B, TMEM79, TMEM86B, TMEM88, TMEM95, TMF1, TMIGD1, TMPRSS5, TMPRSS9, TMT1A, TMTC2, TNF, TNFAIP2, TNFAIP8, TNFRSF11B, TNFRSF12A, TNFRSF18, TNFSF10, TNFSF9, TNK1, TNNI1, TNS4, TOB2, TOE1, TONSL, TOPORS, TOX2, TP53BP2, TP53I11, TP53I3, TP53RK, TPCN2, TPK1, TPPP3, TPRA1, TRAF3IP3, TRAFD1, TREX2, TRIB1, TRIM11, TRIM21, TRIM23, TRIM25, TRIM31, TRIM56, TRIM6, TRIP10, TRIQK, TRMT10C, TRMT5, TRMT6, TRMT61A, TRPC1, TRPV1, TRPV6, TSC22D1, TSC22D3, TSHZ2, TSPAN15, TSPAN32, TSPAN5, TSSC4, TTBK2, TTC33, TTC34, TTC39C, TTC9, TTC9C, TTK, TTN, TTPAL, TUBA1A, TUBA1B, TUBA1C, TUBA4A, TUBA4B, TUBB2A, TUBB2B, TUBB4B, TUBB6, TUBG1, TULP1, TWNK, TXLNA, TXNDC16, TXNIP, TYW2, TYW3, TYW5, UBALD1, UBAP1, UBAP1L, UBC, UBE2B, UBE2D1, UBE2H, UBE2J1, UBE2W, UBIAD1, UBTD1, UBTF, UCN2, UFSP1, UGCG, UGT1A4, UHRF1, ULBP3, UMPS, UNC119B, UPK2, UPK3B, UQCC4, USH1G, USP22, USP3, USP31, USP43, USP6NL, UTP3, UVRAG, VAPB, VEZT, VGLL3, VNN1, VPS26C, VPS37D, WASL, WDCP, WDFY1, WDR35, WDR5, WDR53, WFDC12, WFDC5, WHAMM, WIPI1, WNT16, WNT5B, WNT7B, WWC2, XBP1, YAE1, YAF2, YBX2, YEATS4, YJEFN3, YPEL2, YPEL3, ZBED1, ZBED11, ZBED2, ZBED4, ZBED8, ZBED8L, ZBTB10, ZBTB18, ZBTB32, ZBTB42, ZBTB44, ZC2HC1C, ZC3H10, ZC3H4, ZCCHC3, ZCCHC7, ZDHHC11, ZFAND3, ZFP3, ZFP41, ZFP42, ZFTA, ZKSCAN1, ZMYM5, ZNF106, ZNF121, ZNF132, ZNF181, ZNF189, ZNF2, ZNF200, ZNF202, ZNF227, ZNF25, ZNF264, ZNF268, ZNF273, ZNF277, ZNF287, ZNF302, ZNF304, ZNF322, ZNF324, ZNF37A, ZNF408, ZNF416, ZNF419, ZNF425, ZNF445, ZNF467, ZNF473, ZNF512B, ZNF513, ZNF517, ZNF543, ZNF547, ZNF552, ZNF562, ZNF586, ZNF587B, ZNF597, ZNF607, ZNF608, ZNF614, ZNF619, ZNF621, ZNF623, ZNF629, ZNF649, ZNF658, ZNF688, ZNF7, ZNF747, ZNF750, ZNF75A, ZNF764, ZNF77, ZNF775, ZNF778, ZNF780B, ZNF784, ZNF79, ZNF8, ZNF805, ZNF830, ZNF837, ZNF865, ZNHIT2, ZNRF1, ZNRF2, ZSCAN20, ZSWIM1, ZSWIM6, ZUP1, ZXDA, ZXDB
Column: aging-16-205749-s006.xlsx-VA_vs_M-Supplementary_Table_6_Gene_expression_of_retinol_synergistic_ferulic_acid_in_HaCaT_cells_at_heat_map

Paper: PMC11087097 (part 1 of 3)
